Paper: PMC11719605
Gene lists read by software from the paper's tables and supplementary files (Rummagene). Names were converted to human gene symbols, whatever the organism studied; row order is not kept.

Column: ijms-26-00187.nxml-Table_1-Unnamed_0
Genes (90): ADK, AGFG1, AGO2, ALDH3A2, ALPL, ANTXR1, ARG1, ARHGEF7, ATG9A, ATP1B1, ATP1B3, ATP5MF, BCHE, CANX, CASP8, CCDC80, CCN2, CEBPD, CHMP4B, CNN2, CTSC, DCLK1, DDX59, DIP2B, DPP4, DPYSL5, DYNLRB1, ECI2, FBXO3, FGG, GCLC, GGH, HK1, IAH1, ICMT, IGFBP2, IGFBP5, ITPR2, JUP, KAT8, KLHL22, LMOD1, LPCAT1, LRP1, LSAMP, MAP2K6, MORF4L1, MTHFS, MYDGF, NECAP1, NEDD4L, PCK2, PCOLCE2, PDCD4, PHACTR4, PLA2G4A, PRDX2, PROCR, PSMC1, PXDN, RAB15, RAB5B, RELN, RIT1, RPL7A, RPS3A, SLC31A1, SLC7A1, SLC9A1, SMARCD1, SNRPD1, SNRPD2, STAT3, STRN, SULT1E1, TBC1D9, TCAF1, TDRKH, TFAM, TFCP2, TGM2, TNNT2, TNPO1, TPM3, TPRKB, TRAF2, TSPO, UCHL1, VBP1, VCL

Column: ijms-26-00187.nxml-Table_2-Unnamed_0
Genes (8): CTPS2, MXRA5, PUDP, RAP2C, RBBP7, RPS4X, SYAP1, VBP1
